Gene lists read by software from the paper's tables and supplementary files (Rummagene). Names were converted to human gene symbols, whatever the organism studied; row order is not kept.

Genes (5): AVP, CD34, HLF, MEIS1, MLLT3
Column: btag728_supplementary_data.pdf-17-Unnamed_2

Genes (15): ALOX5AP, C5AR1, CCL3, CD14, CDKN1C, CES1, CLEC10A, FCER1A, HLA-DMA, HLA-DRB1, IFITM2, MARCKS, S100A12, SELL, TUBA1B
Column: btag728_supplementary_data.pdf-18-b_CD14

Genes (8): CCL3, CD14, CES1, FCGR3A, LGALS2, S100A12, SLC2A3, VCAN
Column: btag728_supplementary_data.pdf-19-Unnamed_1

Genes (20): ACTA2, C1QA, CCNB1, CD24, CD69, COL1A2, COL3A1, COL4A1, FABP7, FN1, FOS, GNG11, GRB7, HLA-B, KIF23, KRT8, LAMA1, PLVAP, TFRC, TMSB4X
Column: btag728_supplementary_data.pdf-28-Unnamed_0

Genes (15): CCNE2, CD19, DERL3, FAT1, FCN1, FGFR4, FTL, HLA-B, LST1, LTF, LYZ, MAPK3, PTTG1, S100A8, SLC39A6
Column: btag728_supplementary_data.pdf-28-Unnamed_2

Genes (19): CCND1, CD24, ERBB2, FASN, HSPB1, IFITM3, KRT18, KRT19, KRT8, LYZ, MT2A, MYL6, NOTCH1, PTPRC, RPSA, TFF1, TFF3, TFRC, TMSB4X
Column: btag728_supplementary_data.pdf-28-Unnamed_4

Genes (20): APOE, C1QA, CD3G, CDKN2A, COL4A1, CTSL, FABP7, FOS, FOXP3, GRB7, HIF1A, HSPG2, ICOS, JUN, LTF, LYZ, MLPH, NOTCH1, PECAM1, SULF1
Column: btag728_supplementary_data.pdf-28-Unnamed_6

Genes (20): CD24, CD36, CDH3, COL3A1, FGFR1, FOS, GATA3, IL7R, LAMA1, LST1, LTF, LYZ, MDM2, MYL9, PABPC1, POU2AF1, SNAI2, SOX10, XCL1, ZNF571
Column: btag728_supplementary_data.pdf-28-Unnamed_8

Genes (18): ACTB, B2M, CD74, HLA-DPA1, HLA-DPB1, HLA-DRB1, MT-CO1, RPL13, RPL13A, RPL19, RPL3, RPL8, RPS18, RPS2, RPS5, RPS6, TMSB10, TMSB4X
Column: btag728_supplementary_data.pdf-30-HLA-DRA

Genes (18): ACTB, ACTG1, B2M, CCL5, CST7, CTSW, CYBA, GNLY, GZMA, GZMB, MT-CO1, MT-CO2, NKG7, PFN1, PRF1, S100A4, SH3BGRL3, TMSB4X
Column: btag728_supplementary_data.pdf-30-TMSB10

Genes (18): B2M, JUNB, MT-CO1, MT-CO2, NACA, RPL10A, RPL13, RPL13A, RPL19, RPL3, RPL34, RPL8, RPS18, RPS2, RPS5, RPS6, TMSB4X, TPT1
Column: btag728_supplementary_data.pdf-30-RPS27A

Genes (19): ACTB, B2M, COTL1, CST3, FTH1, FTL, LGALS1, LYZ, MT-CO1, OAZ1, RPS2, S100A4, S100A6, S100A8, S100A9, SAT1, TMSB10, TMSB4X, TYROBP
Column: btag728_supplementary_data.pdf-30-RPL13

Genes (19): ACTB, ACTG1, B2M, LTB, MT-CO1, PFN1, PTMA, RPL13, RPL13A, RPL19, RPL3, RPL8, RPS18, RPS2, S100A4, TMSB10, TMSB4X, TPT1, VIM
Column: btag728_supplementary_data.pdf-30-RPS6

Paper: PMC13661266
